Paper: PMC9737680
Gene lists read by software from the paper's tables and supplementary files (Rummagene). Names were converted to human gene symbols, whatever the organism studied; row order is not kept.

Column: polymers-14-05138.nxml--Sample_Name
Caption: of hessian cloth and glass fiber using the hand layup method. Table 5 and **Table 6**  Water absorption results of the composites (modified from [108])24C1C2C3C4C5C6
Genes (5): C2, C3, C4A, C5, C6
